Paper: PMC6933337
Source: Rummagene, which extracts columns of genes from supplementary tables. Genes are given as human symbols even where the study used another organism, and not in the table's order.

Column: JCMM-24-139-s002.docx-0-Age; JCMM-24-139-s002.docx-1-Menopausal_status; JCMM-24-139-s002.docx-2-Tumor_classification; JCMM-24-139-s002.docx-3-Differenctiation_grade; JCMM-24-139-s002.docx-4-E-cadherin; and 7 more
Caption: to the protein levels according to all the variables can be seen in Tables **S1‐S11**  Click here for additional data file
Genes (8): TIMP1, MMP2, TIMP4, TIMP3, MMP7, MMP8, MMP9, MMP3
